Paper: PMC12775468
Source: Rummagene, which extracts columns of genes from supplementary tables. Genes are given as human symbols even where the study used another organism, and not in the table's order.

Column: 41598_2025_Article_30045.nxml-Table_1-Symbols
Genes (32): CERS6 MEST MPP1 IL18RAP NGLY1 NBEA BTBD3 ZNF561 GPR18 CHN1 CRTAM CDCA7L ARRDC4 AVEN KIT NUCB2 PFKP TMEM258 STON1 SLC37A3 CALHM6 ATP6V1E2 SATB1 METRNL FSBP ANKRD33B EID2 CCR6 TARS2 GNG8 WDSUB1 MAN1C1

Column: 41598_2025_30045_MOESM1_ESM.docx-0-Transcription_Factor
Genes (25): ELF1 MAX RCOR1 CHD1 TRIM28 SALL4 PBX3 GATA2 ZBTB7A FOXA1 EGR1 TCF3 TAF1 HNF4A STAT3 TP63 SOX2 BRCA1 GATA1 KLF4 USF1 HDAC2 E2F6 RUNX1 UBTF

Column: 41598_2025_30045_MOESM1_ESM.docx-1-Protein_Kinase
Genes (215): MAPK15 PLK3 LATS2 CDK4 PKMYT1 CDK5 PRKAA2 MAPK8 MOK CSNK1D CDK3 PRKCI POMK GSK3B MAP3K10 IRAK1 VRK1 PRKDC ERBB2 MAP3K8 MAPK6 MAP3K7 ARAF ILK AKT3 MAP2K4 MAP2K7 ACVR2B KDR BCR PRKCZ FOXO3 RAF1 LRRK2 MAPK13 TLK1 PDK1 EPHB1 PRRT2 CSNK2A1 CDK16 CHEK2 CAMK2G ATM KIT CSNK1G1 PRP4K LCK MAPK11 IKBKE RET PAK6 TYK2 MAP3K5 EEF2K DMPK PIKFYVE TEC IKBKB AURKA MAP3K1 HIPK1 EPHA4 MAPKAPK2 PKN1 STK11 TBK1 ACVR1 ROCK1 ABL1 HIPK2 PRKCD SRC AKT1 CDC42BPG CDC7 FES RPS6KA3 DAPK3 MAPK14 NLK CAMKK2 ABL2 CDK9 MAP3K6 RIPK1 PIM2 CSK KRIT1 PIM1 PKN2 PRKCQ JAK3 FER EPHA1 EPHA2 PAK3 AXL PIM3 PKN3 SIK1 ALK PAK1 TLK2 EPHA3 MAST1 DYRK1A JAK1 TGM2 STK4 TGFBR2 CAMK4 LYN EPHA7 CDK2 PKD1 PLK2 AKT2 MAPK3 MAP3K3 PDGFRB CAMKK1 PBK PRKD2 RPS6KA5 MKNK1 STK3 MATK MKNK2 NEK6 FYN EIF2AK2 MAPK7 NEK1 CHEK1 PAK5 EPHB2 RPS6KA4 ATR BTK MAPK9 ERBB3 SYK CSNK2A2 AURKC CAMK2D RIPK3 CSF1R PRKG1 MOS CAMK2A PDK2 TYRO3 INSR EPHA5 BRD2 EGFR DYRK2 UHMK1 MARK4 MAP3K14 HCK CDK1 MAP4K4 MAPK1 DYRK1B MAP4K1 PRKACB LMTK2 PRKD3 EPHA6 PRKAA1 MARK2 AURKB MAP3K20 CDK12 MTOR TNK2 PRKCE PKM MET CAMK1 TRRAP RPS6KA1 MERTK PRKCA MAPK12 CDK6 PTK6 MAP2K1 PRKCB PLK1 JAK2 CSNK1E NEK2 CSNK1A1 GSK3A DYRK3 CDK8 YES1 TGFBR1 PAK2 EPHB3 FGFR3 PRKD1 MAPK10 STK40 HASPIN NUAK1 CHUK EPHA8 PDPK1 LMTK3 PRKACA GRK2
